Paper: PMC6278003
Source: Rummagene, which extracts columns of genes from supplementary tables. Genes are given as human symbols even where the study used another organism, and not in the table's order.

Column: 13567_2018_Article_612.nxml--Gene_name
Caption: analysis was carried out by comparing: (i) all PTB samples vs K; (ii) only PTB**1**  Differential proteins in all PTB, PTB1 and PTB2 vs K samples, respectivelyH2BUBA52MYL1SNRPNKRT17HtpGSERPINA3-4MYH2CATHL1AAOCXFABP2SEC61GASAH1CATHL2ORMDL2CD47RAB5AITGALSERPINB1CD163RAB13AIF1PAFAH2MT1CLACTBSLC1A5MTTPRPF2CTRAGSTA1MYD88SUMO2STAT5ARAB28HIST1H2BNKRT73ATP1A2PSMB7ASS1HPDNASE1CHI3L1MTHFD2ASNSTRY1NCF2IGF2RS100A8ITGB2MEMO1CASP13PLOD1PHGDHVAPBATP6V1B2CTSSBLOC1S3NPLERO1LPLAC9ATP6V1AFHL3BRIX1ATP6V1HSAA1TMEM30ACAPGNLE1PLGMCT1ALYSICA3GZMAALPITFF3MPTXCNTN1DYNLL2FBLN5PSMB6FABP6NCAM1HIST1H2BKITIH4RNASE1ORMDL1TMA7EEF1A2ACTN3IATRMYH7MYH1PTGS1SNRPBTUBA3TUBA1D
Genes (82): ACTN3 AIF1 ALPI ASAH1 ASNS ASS1 ATP1A2 ATP6V1A ATP6V1B2 ATP6V1H BLOC1S3 BRIX1 CA3 CAPG CD163 CD47 CDC50A CHI3L1 CNTN1 CTSS DNASE1 DYNLL2 EEF1A2 ERO1A FABP2 FABP6 FBLN5 FHL3 GSTA1 GZMA H2BC12 H2BC15 H2BC21 HP IGF2R ITGAL ITGB2 ITIH4 KRT17 KRT73 LACTB MEMO1 MTHFD2 MTTP MYD88 MYH1 MYH2 MYH7 MYL1 NCAM1 NCF2 NLE1 NPL ORMDL1 ORMDL2 PAFAH2 PHGDH PLAC9 PLG PLOD1 PSMB6 PSMB7 PTGS1 RAB13 RAB28 RAB5A RNASE1 RPF2 S100A8 SAA1 SEC61G SERPINB1 SLC1A5 SNRPB SNRPN STAT5A SUMO2 TFF3 TMA7 TUBA1A UBA52 VAPB
